Paper: PMC5343312
Source: Rummagene, which extracts columns of genes from supplementary tables. Genes are given as human symbols even where the study used another organism, and not in the table's order.

Column: 12867_2017_84_MOESM1_ESM.xlsx-Supp_Table_3-Supp_Table_3_Basal_TF_binding_at_gene_promoters_correlates_with_basal_gene_expression
Genes (20): ABHD16A CFB GBP1 GBP2 GBP3 HLA-C IFI16 IFI27 IFI6 IFIT1 IFIT2 IFIT3 PSMB8 PSMB9 PSME1 PSME2 TAP1 TAP2 TAPBP TRIM26

Column: 12867_2017_84_MOESM1_ESM.xlsx-Supp_Tables_7_8-Unnamed_1
Genes (35): CEACAM1 CXCL10 GBP1 GBP2 GCH1 IDO1 IFI35 IFI44 IFI44L IFIT2 IFIT3 IFIT5 IL15 IRF1 ISG15 ISG20 JAK2 MX1 NMI OAS1 OAS2 PLAAT4 PLSCR1 PSMB9 RSAD2 SECTM1 SOCS1 SP110 STAT1 STAT2 TAP1 TAP2 TRIM21 TRIM22 WARS1

Column: 12867_2017_84_MOESM1_ESM.xlsx-Supp_Tables_7_8-Unnamed_4
Genes (88): ACTA2 AFF1 AIM2 APOBEC3G APOL1 ATF3 BCL6 BRCA1 BST2 BTN3A3 C1S CASP1 CASP10 CASP4 CASP7 CBR3 CCL2 CCL5 CCL8 CD38 CD47 CD74 CIITA CTRL CTSS CX3CL1 CXCL2 CXCL9 DNAJA1 FAS HLA-DMA HLA-DMB HLA-DRA HLA-E ICAM1 IFI16 IFI27 IFI30 IFI6 IFIH1 IFIT1 IFITM1 IL15RA IL6 INPP1 IRF7 IRF8 IRF9 LAMP3 LGALS3BP MICB NNMT OASL OGFR PALM2AKAP2 PML PSMB10 PSMB8 PSME2 RALA RBCK1 RIPK2 RND2 RNF114 RNF19B SAMHD1 SBNO2 SERPINB1 SERPINB2 SERPING1 SOD2 SP100 TDRD7 TGM2 TLR3 TNFAIP2 TNFRSF14 TNFSF10 TRAFD1 TRANK1 TRIB1 TYMP UBD UBE2L6 VAT1 VEGFC XAF1 ZC3HAV1

Column: 12867_2017_84_MOESM1_ESM.xlsx-Supp_Tables_7_8-Unnamed_7
Genes (89): ADAM8 ADAR APOBEC3B APOBEC3C APOBEC3F BACH1 BIRC3 BMP2 CBR1 CD69 CEACAM5 CLDN4 CLU CSH1 CSHL1 CTSC CXCL3 CXCL8 CYP2J2 DUSP1 DUSP5 DYNLT1 EDNRA FGL2 GABBR1 GH2 GPR15 HCAR2 HCAR3 HLA-DOB HLA-DPA1 HLA-DPB1 HLA-DRB1 HLA-F HLA-G HSD11B1 HSD17B2 HSPA1A HSPA1B IL12RB2 IL13RA2 IL18RAP IL1R2 IL1RN IL7R INHBA IRS1 ITPKC KLF5 LAG3 LIMK2 LPIN2 LY6E MMP1 MMP10 MUC1 MUTYH MX2 NFKB2 NINJ1 NRG1 OR2H2 OSGIN2 P2RY14 PALM2AKAP2 PDPN PDZK1IP1 PGAP1 PLAUR PLOD2 PRKD2 PTAFR PTGS2 RABGAP1L RGS1 RRAD S1PR1 SNN ST3GAL1 STOM SYNE2 TGM1 TNFAIP3 TRAF1 TREX1 TRIM14 TRIM26 VAMP5 VSNL1

Column: 12867_2017_84_MOESM1_ESM.xlsx-Supp_Tables_7_8-Unnamed_10
Genes (95): ARFGAP3 BAK1 BBX BCL2L11 BDKRB2 C5orf15 CCND1 CD7 CD83 CDK6 CEBPD CFB CFH CFLAR CLIC2 CSRP1 CYLD DDR2 DNPEP DYRK4 EDIL3 FBXL7 FNBP4 FOSL2 FST FYB1 GABARAPL1 HAPLN1 HEG1 HIPK2 IFITM2 IFITM3 IL32 IL33 IL4R IRF2 ITGB4 ITK KLF4 KLF6 LGALS9 LMO7 LY96 MAF MBP MCL1 MVP MXRA5 NAMPT NR2F2 NREP OLR1 OPTN PCDH7 PDE4DIP PHLDA1 PKP4 POLR2H PROCR PSME1 PTPN2 RAB27A RAD50 RARRES1 RFX5 RGS2 RHOBTB3 RND3 RNF24 S100A8 SASH1 SAT1 SCARB2 SFT2D2 SGCB SLC6A6 SNTB2 SOCS3 SRPRA STAT3 STX11 TIPRL TMEM158 TNC TNFRSF1A TNFRSF21 TRIM15 TRIM31 UBA7 VCAM1 VCAN VPS9D1 VRK2 WWOX ZFP36

Column: 12867_2017_84_MOESM1_ESM.xlsx-Supp_Tables_7_8-Unnamed_15
Genes (11): GBP1 GBP2 IFIT2 IFIT3 IFIT5 IRF1 PSMB9 SOCS1 STAT1 TAP1 TAP2

Column: 12867_2017_84_MOESM1_ESM.xlsx-Supp_Tables_7_8-Unnamed_18
Genes (10): AIM2 CIITA HLA-E IFI16 IFI27 IFIT1 IRF7 IRF9 PSMB8 UBD

Column: 12867_2017_84_MOESM1_ESM.xlsx-Supp_Table_12-Supp_Table_12_List_of_primers
Genes (44): AIM2 CADM3 CFB CIITA FAS GBP1 GBP2 GBP3 GBP4 GBP5 GBP6 GBP7 HLA-A HLA-B HLA-C HLA-DOB HLA-DPA1 HLA-DPB1 HLA-DQB2 HLA-DRB3 HLA-E HLA-F HLA-G IFI16 IFI27 IFIT1B IFIT2 IFIT3 IFIT5 IFITM1 IFITM2 IFITM3 IRF1 IRF9 MNDA PITX2 PRM1 PSMB9 PYHIN1 SLC26A3 SOCS1 TAP1 TAP2 UBD
